Paper: PMC8063489
Source: Rummagene, which extracts columns of genes from supplementary tables. Genes are given as human symbols even where the study used another organism, and not in the table's order.

Column: 40246_2021_Article_321.nxml--GENE_SYMBOL
Caption: articular cartilage of patients with OA (Table 1, Fig. 1a). The analysis of the GSE484**2**  Top 20 hypomethylated genes in arthritic and non-arthritic knee cartilage samples ranked by logFC after GEO2R analysisGUCY2DGPR23LMBR1LMOBPRASSF8SLC6A5ING4CDK5hsa-mir-29b-2PITX1TLE6IL22CDIPTFLJ10986KIAA1970GDF7CAB39LCHAF1BC15orf2TMPRSS6NDUFV3CINPACOX3KLK15RP13-360B22.2C10orf120C10orf26ATP6AP2MED28ZDHHC16LOC57228C15orf5ALDH1A3DNMT2MGC41945ASF1BCAMPZNF44IDSTCN2
Genes (34): CINP ING4 ATP6AP2 LPAR4 PITX1 GUCY2D ACOX3 CAMP MOBP C10orf120 TMEM164 CDK5 NDUFV3 MED28 ASF1B WBP1L TLE6 KLK15 ZNF44 TMPRSS6 TRDMT1 SLC6A5 IDS LMBR1L GDF7 CDIPT CHAF1B RASSF8 ALDH1A3 CAB39L ZDHHC16 IL22 TCN2 NPAP1
